Paper: PMC6436757
Source: Rummagene, which extracts columns of genes from supplementary tables. Genes are given as human symbols even where the study used another organism, and not in the table's order.

Column: pgen.1008055.s025.xlsx-DU1-Unnamed_7
Caption: **S6 Table**  Genomic variation in high LD with the DU1 haplotype.(XLSX)  Click here for additional data file
Genes (6): AATF C17orf78 TADA2A HNF1B SYNRG ACACA

Column: pgen.1008055.s028.xlsx-LA1-Unnamed_7
Caption: **S9 Table**  Genomic variation in high LD with the LA1 haplotype.(XLSX)  Click here for additional data file
Genes (21): TTL ADCY9 NEURL3 ZC3H8 ZC3H6 TMEM127 NPHP1 MALL BCL2L11 ACOXL SLC20A1 FBLN7 ADRA2B SEPTIN10 NCAPH ANAPC1 STARD7 POLR1B MERTK TMEM87B KCNIP3
